Paper: PMC11298382
Gene lists read by software from the paper's tables and supplementary files (Rummagene). Names were converted to human gene symbols, whatever the organism studied; row order is not kept.

Column: DataSheet_1.docx-0-gene
Genes (6): PMAIP1, GZMB, IL18, TNFRSF10C, TNFRSF10B, TNFRSF12A
